Paper: PMC6185941
Gene lists read by software from the paper's tables and supplementary files (Rummagene). Names were converted to human gene symbols, whatever the organism studied; row order is not kept.

Column: 41467_2018_6713_MOESM11_ESM.xlsx-Supplementary_Data_8-Supplementary_Data_8_Significantly_deregulated_ABP_in_ACTB-AST_fibroblasts; 41467_2018_6713_MOESM11_ESM.xlsx-Supplementary_Data_8-Unnamed_1
Caption: genes with the lowest raw and normalized counts (base mean < 150; Supplementary Data **8**)  Supplementary Data 8
Genes (44): MYL12A CAP1 FLNC TAGLN3 CALM2 ACTR1A FMN1 TPM4 TAGLN2 ARPC5L MYL3 TPM3 IQGAP3 MYO15B MYO3B WASF3 ADD3 ACTN4 MAPT TAGLN PFN2 FLNA MYL9 ARPC5 TNS3 CNN1 ARPC2 PFN1 VASP ACTR5 MYH9 EZR ACTN1 FHOD1 CALM1 WIPF1 CFL1 DIAPH1 FMN2 TPM1 FHOD3 DIAPH3 DMD ARPC1A

Column: 41467_2018_6713_MOESM9_ESM.xlsx-Supplementary_Data_6-Unnamed_1
Caption: genes were extracted from the alignments using the featureCounts function of the Rsubread package (v1.20.**6**)  Supplementary Data 6
Genes (2252): C1orf94 ESM1 XRCC6 C1R ADAMTS15 PENK FXN MPP4 NDUFA9 CDON TUBB6 CD101 CCDC146 THBS1 THBS2 GPC6 ARHGAP28 SLC1A2 DDX11 IL7R PSG4 PINX1 TIMM17A CXCL5 MCM10 ACTN1 PARP9 SAMHD1 C17orf58 NID2 NEFM CEP89 TEDC2 RRM2 MTG1 NT5DC4 GBP2 SLC2A5 TNFSF13B RPS6KA2 CRYZ DNM3 BICC1 ZNF783 CAMK2N1 RSPH10B2 CBFA2T2 ZNF57 GALE KIF24 GCNT1 CD44 DNAJA4 HASPIN ENOX1 SRXN1 ABRACL KCNAB1 MACROH2A1 PIGU TOMM22 BCL2L11 SLC18B1 MTHFD2L RAB5IF PSMB2 VDR ARHGAP11A LZTFL1 APOO POLR3K PLXNC1 IL12A SORD INSYN2A PCDH7 ATP5F1B UBE2S CDH6 KRT15 RASL11A ZFP2 CYP7B1 CHTOP RAB31 BCCIP PDCD1LG2 JAM3 PDSS1 PRSS21 SLC20A1 CDCA4 IL2RB DBF4B RFC3 LDHB ELOC NOP56 PKMYT1 HMGN2 HGSNAT HERPUD2 MAPRE2 WARS2 STUM ABL1 TESMIN BRIP1 SLC6A2 TTC4 SLC10A6 MARCHF4 IFI16 RIPOR3 FILIP1 SNRPD3 ATP2B2 TOMM40 ARRDC4 WASF3 S100A16 POLQ BTG3 ADARB1 P4HA1 TGFBI TGFBR3 PIGP ID2 FOSL2 BEND7 GINS3 PLK1 FAAP24 UBE2L3 PLCL2 RCL1 AFG3L2 GHR LYPD5 PRDX6 CD274 U2AF1 DHCR24 TIMM50 SH2D4A WDHD1 CNTN3 PLEKHH2 HOXB2 ATG3 C1QBP ZKSCAN4 EZR SAE1 RNF175 STAT4 RARB IQCK CIMIP2A PCDHAC1 CCT7 PROM2 TMEM254 FOXM1 COL5A1 KRT80 DTWD1 CIP2A PRUNE2 DNAJB5 TOE1 TNFRSF12A ANAPC15 TPX2 SHC2 MICAL2 ITGB3BP GJA9 CMYA5 RBMX2 ZGRF1 ADGRD1 SLC22A3 SLC35E2B SPATA6 MALL GASK1A SPATA33 COPS3 ECHDC3 EMC8 C9 CYP24A1 CFH HPGD NF2 TIMELESS PSMD2 ATG14 CENPW WDR5 NRBP2 SKA3 LEF1 ASAP3 HROB PSCA TDRKH PCDHA5 ICMT GLG1 MKI67 RIMBP2 CERK BMPER PRLR APOL4 AR PELI2 PRDM1 LACC1 ADD3 LETMD1 SVEP1 BTBD8 PLEKHB2 WWTR1 IFNAR2 SHMT1 CALM2 PAK1 TRIM14 C14orf132 NCAPD2 SPTSSB ZBTB16 PLD1 LCORL IRAG1 PDHA1 AEN ZHX2 FAM24B PDE6D CKS1B HSD11B2 MCM4 C12orf75 PSMD3 DUSP10 MBD2 PGK1 GRP RSPO2 HDHD5 LRRC66 C1orf21 SUV39H1 LSM8 SPINT2 RRAGB SPAG5 IFNGR1 RANBP1 SNRPF ANXA1 KLC1 SLC35F3 BHLHE40 PALM3 ARHGAP22 ATP5F1C NID1 ZNF277 WSCD1 HOXA3 NXT1 MRPL52 ATP6V1D DSN1 SLC1A3 HMGB2 OLFML1 EPB41L4A SLC24A1 MYL3 FARP2 SUSD5 IDS POLG VAC14 KIF1C NDUFAF1 MAP4K2 SETBP1 CMSS1 PDF CDCA7 EGFLAM PAM CDCA3 AGPAT5 SSC5D TGFB2 VXN GSK3A C11orf96 MXD3 L3MBTL2 PAFAH1B3 FLNC VASP LY75-CD302 DCBLD2 SQLE RRS1 GNGT2 ZNF610 ZNF266 PLK2 TTC39C CENPP NTF3 CDCA5 PRELID1 BCL2A1 MSR1 TGFA TNS3 SATB1 PHLPP1 POLD1 AMT NOC2L GALNT5 SMPD4 PRRG3 PPM1G IGSF3 ZNF345 SPTBN2 H2AC6 FKBP7 PLEK2 DIPK1A GLI3 NUP37 ILF3 MFAP5 DNAJC11 LSM3 HMMR NHERF2 C1S GMNN SLC37A2 ECM2 CCNF CA12 BRINP1 XDH MYL12A GPSM3 TP53INP1 GOT2 EXOSC6 TSEN2 SDC1 PSMC5 ZWINT ZNF585B UCHL1 IRS2 HEPHL1 RHPN2 PIMREG MTFP1 GLRX2 GNS SEC11C HJURP PAQR5 WNT11 DUSP5 ST7 EPDR1 CHAF1B EIF5A EIF3E LSM6 ITFG1 NCEH1 NRBF2 DNMT1 EFNB3 MMP1 CHN1 ENTR1 CACHD1 KCTD18 TBC1D2B NDUFAF5 SERPINF1 MST1R CNIH2 MCTP1 FANCA ROR1 CYYR1 HOPX MSX1 FOXP4 SESN1 CCDC191 CLPB CREBRF GDF1 XPO6 NXPH3 HOXA9 YPEL2 TRIB3 LRP1 LY75 RAMP2 MRPL39 LETM1 CTHRC1 KYAT1 MRPL22 MAPKAP1 ARNT TMEM38A MAGEE1 PSRC1 CHAC2 PNRC1 RARS2 ATP1B1 MRPL58 FGF1 TSPAN13 TARS2 GLRX3 TIPE1 ARL4A ACTB TNMD PDE1A POLR3G DCLK1 POSTN PSMD6 MKKS DPP3 MYOZ1 THOC3 LAMA4 PCDHA4 PAM16 PCDHA12 C12orf56 POLA2 TRIL TUBA1A ENO1 E2F7 EXOSC8 LRP8 ENO2 FAM8A1 PDLIM5 EFTUD2 TOMM34 CENPU ATAD3A NCAPH2 KIRREL3 SEZ6L2 DPF1 WDR76 MRPS10 EHD3 PRPF19 EXOSC9 CCNB2 WNT7B PWP2 FGFBP2 CLSPN PPFIA2 POP1 GINS4 NTN4 HNRNPAB ATP1B3 MTURN DNAJB11 LRRFIP2 PFN2 KPNA2 DOCK9 IL19 HPS4 RPA3 ANK3 TRPC4 GSDMB SLC24A5 CREB5 HMGB3 CNIH3 OSBPL1A ZPR1 CFAP298 KLHDC1 YWHAE GNAO1 CACNG4 SLC7A1 RFC5 FDPS TACSTD2 TEX29 ANGPTL1 HTR7 PMCH SACK1D TRPA1 PDGFB FCRLB PDCD2L ZNF217 E2F4 KIF26B SCARB2 ANTXR1 SMAD3 SERPINB7 PARPBP ANLN BOLA3 CDK15 C1QTNF6 PLXNB1 SLC25A5 LRRC32 MAPKAPK3 PIF1 BATF3 KCNF1 PAK3 TMEM167B MYLK4 SERPINA6 COL23A1 SOBP TFDP2 LAS1L MRPS9 SNAI2 CENPI ELAC2 FAM110A TPM4 TPM3 TPPP3 PDXDC1 PLK4 ARAP3 CISD2 CILP MCM2 TACC2 ODC1 NUSAP1 NECTIN1 SEMA7A DLST PRKG2 SPRY1 BBS2 TSPAN11 ANAPC7 CD109 ZNF600 TMC7 PDZRN3 ADAMTS5 RASSF7 HHAT FKBP9 HSPA8 LIN9 KNL1 SVIL KNTC1 MAGOH ALDH1A2 STEAP1B RFWD3 CCDC144A GALNT6 PCDHA13 WDR31 SAP30L EXO1 RDH11 NFIA HDAC4 PSMD11 ZNF469 WDR19 YBX1 PPM1L NGEF CSGALNACT1 CHD1L NKX3-2 PPIL3 HMGB1 ACKR3 WWC1 PLAGL1 GJC1 RBM43 TMC4 TBCK PGAM5 GOLGA2 DAPK1 BMP4 NEIL3 SLC13A3 SUMO3 ODF2 KCNE3 ADCY1 PHB1 COQ2 MRPL14 MTFR2 IFIT5 SH2B3 RSRP1 SPDL1 IGSF10 PODXL ERMAP LRRC15 NETO2 PAMR1 CNTNAP1 FBXO5 WRAP53 CENPK TUBA1B PSAT1 AP1B1 UBAP1L LMNTD1 PCP4 ENY2 STRIP2 BCL2L12 BANF1 SAPCD1 STPG1 ASTN1 THEM5 KALRN STIP1 TMEM230 ETV5 BMAL2 RGS20 PLEKHA6 SNRNP40 SACK1G DHX30 EBNA1BP2 LMO3 TUBB MRPL12 TANGO6 ADK SEMA3D LRATD1 LPAR6 DNAI4 NAA20 ERLIN1 CHAF1A CEMIP LCTL ARHGEF3 ASPM FEN1 CDK4 MCOLN2 TTC8 DZIP1L PSMC2 PTGDR2 SLC41A2 ZMAT3 SPP1 TONSL RSPH14 GPRC5B HKDC1 COPS6 PROX2 SGO2 SIAE CERS4 GEMIN6 MAP3K3 UCHL3 CDC7 PCDHA9 KCNJ8 PHLDA2 UCP2 ALDH6A1 SPARC RMDN2 TPI1 NEDD9 SLIT2 HUNK ZNF577 ACTN4 CMBL GPR173 CXCL12 PFN1 EIF5AL1 FYCO1 INCENP AURKA ABCC1 TTK KIF4A ZNF436 CFAP70 FAM222A DBNDD2 CILP2 PRMT1 GGT1 PLAT RCC1 FNDC5 PCDHA8 CCDC134 MANF FBL RANGAP1 MYL9 CHI3L1 POLR2J2 ABCF1 MYCBP GAS7 PDK3 DSCAM AHR GPS2 PMP22 OTUD1 CCT5 CLCA2 RUNX1T1 POLE2 ATRIP KLHL13 VWA5A PAQR4 HS3ST3A1 WIF1 ALDH3A2 C3orf52 MRTO4 FANCD2 KCNJ2 FCMR TNNT1 TRIM66 LTBP1 ARMH1 CFAP95 CIROZ KLC2 C3 IQGAP3 ARHGAP26 RAN SLCO4A1 SLC7A7 DHCR7 INTS6L CD34 PTPRB UPP1 NDUFB6 STIL ZNF208 HSPE1 BIRC5 SNX11 ADAMTSL3 ARL9 SHOX2 SCN1A C21orf58 PSMA4 RRM1 ARHGEF28 SLC3A2 NTSR1 AIMP2 CD36 RCBTB2 EDNRB SLC1A4 RTN4IP1 RPS6KA1 ACOT7 ANKRA2 SMARCB1 NCSTN SSBP2 NACC1 CAV2 HNRNPL OTULINL SRP19 TRAF3IP3 PGRMC2 IGFBP4 PPP1R14B SMC2 SRF DLL3 DTYMK BUB1B-PAK6 CELF2 GJA1 GNAZ SLC1A5 DCPS TBC1D1 TBXAS1 DDIT4 CDKN3 FHAD1 BDKRB2 OSTF1 SEC16B GPATCH4 VDAC1 CDC123 PCLAF MAD2L1 LSM2 TCOF1 CCDC122 POP5 RGPD2 PROS1 PCYOX1 CLIC2 APP FXYD1 EFHD2 FBN1 FSD1 LRRK2 NDUFAB1 PRKCE MACROD2 TUB TMEM62 MAMDC2 SERPINI1 PCDHA10 ELAVL1 PHF24 JAK3 PCDHB10 FBXL7 OGN SLC2A1 LITAF FRMPD4 CFAP43 XRCC3 OXTR HPRT1 POLD2 FHL2 LIPA PPME1 PPIL1 DDIAS PSMA6 PTGFRN TMEM150C LPXN CNNM2 LRRC59 NSMCE4A IFRD2 EIPR1 RNPS1 PHACTR1 GCSAM TP63 KIZ EIF1AX NUDC TMEM130 STARD8 ZNG1E B4GALNT4 NFKBIA DCTPP1 TBX15 MYLK2 SCLY DENND3 CELSR2 PIANP PDIA6 EGR1 HIRIP3 SOD2 ASRGL1 CSTF2 BNC2 CCL8 MFAP4 DCAF5 TG PSEN1 TRIM69 PBK DDAH1 COL5A2 SLC39A8 ESYT1 LUM NALF1 TGFB3 RTL9 FNDC1 HLA-DPA1 SFT2D2 CLN6 ZFP36L1 TMEM71 SYT1 KCNS1 POMP BDH1 QSOX2 KBTBD11 ARMCX1 SPOCK1 PSMC3 RPL39L CAPN3 ZWILCH KIF2C GAS1 CTSO NPR1 ZFP36L2 ERGIC1 FANCB SLC47A2 CPXM1 IDI1 MRPS6 NTMT1 FPGT-TNNI3K EFEMP1 NUP85 CENPA AIF1L ATF5 OMG PUS1 PIEZO1 KCNB1 TTC28 TRAPPC14 RELT TPD52L1 DBF4 ZNF844 C1RL FGFR2 MCM5 ACLY LDHA PCMTD1 HK1 FOXD1 KIAA1217 FHOD3 YWHAH MFSD2A SHLD1 PLPP4 EFNB2 ANK2 ZNF185 GOLGB1 REV3L PTPN13 TMEM106C CRACR2A WIPF1 SERINC4 FKBP3 TMEM50B COL3A1 COQ3 MREG PLGRKT FANCD2OS RAD51AP1 GLRX5 CDK5RAP1 C3AR1 PRKG1 NOL4L NCOA1 SIPA1L2 SCUBE2 TREX2 KIF22 EXTL3 DMD CYCS SLITRK5 ARTN TEAD4 ITPKA F2RL2 MAB21L1 FZD1 ITFG2 CEP55 H2AZ1 ITM2B BCAR3 EEF1E1 LSMEM2 ZNG1A RAB3B UST EBP KRTAP2-3 SLC5A10 SH2D5 U2AF2 MYEOV SLC7A5 TRIM25 FMN2 DAB2 B4GALNT1 S100A2 MSTO1 BFAR PRPS1 GPR85 HOXD9 FGF14 SMARCA2 HACD1 CNGA3 VOPP1 IPO4 RUMY4 ABCA5 EFCAB6 LAYN COX17 ACTG2 SF3B4 TSEN15 WDR4 COLGALT2 LRWD1 PFDN2 DCAF4 HEPH CEP72 TIGAR RAB11FIP1 C5orf34 PCDH10 RHEBL1 PBX1 RRP12 PSMC1 SPOCD1 FAM180A SLC43A2 TM4SF1 SOX4 SLC12A8 METTL17 ABCA9 NUP188 FLI1 ARMCX3 ST6GALNAC2 TCEAL8 ATAD5 NCAPG2 MID2 LASP1NB PCDHA1 EPHA2 GGH FKBP4 HENMT1 CKS2 KCNMB4 F3 CPSF3 KCNK2 PLAUR CENPH ASAH1 SH3RF2 PCK2 TM9SF4 ATP9B FBLIM1 PDGFRL KATNAL2 PARP14 FH PTPRZ1 LRRC2 ZNF276 ARRB2 GABBR2 LMO7 MAGI2 KLHL24 UBE2C ORC6 ADAM12 GPRASP2 PFKP CDT1 SPHK1 PPP1R10 ZNF471 PLS1 SRRT CYP2E1 PDE4DIP KLF2 CYRIA TLCD4 PIWIL4 PGAP4 IL17RE FGD4 CACYBP MT1X PIGX FAM162B HYDIN UTP11 CTSC RFC2 ZNF337 MTCH2 HHIPL2 DOCK10 MRPS5 PCDHA7 C6orf141 HSPE1-MOB4 TAMALIN PLSCR4 MYBL2 CAMK1G RBM19 TENT5B SPRED3 RNASEH2A SLC25A19 DSTYK SEMA4G USP51 AKT1 MGME1 LRR1 CTDSP2 UBE2N TAGLN2 ZNF695 SDHB INSR RPL26L1 CCNB1 OSTC CYBRD1 DNAJC8 AHSA1 DPY19L2 EFHC1 HDGF ARPC1A ACAD11 POMT2 DHFR OBSCN KIFC3 PRR11 FIRRM LMNB1 PLA2G2A HMBS NCAPG RIBC2 SCD IFNGR2 ERH FUS PHF21A KDM5C SDCBP HNRNPM FOSL1 TMEM260 RNFT2 MTHFD1L TMTC2 NDC80 OSBPL6 ZNF423 CCND1 ARMCX2 AIFM1 CEP68 NREP RBBP7 GRPEL1 ZNF880 SH3TC2 LAMB1 SUN1 USP40 ABCF2 E2F8 TUBB2A PHEX AFP GDNF ATP8B4 PRSS23 RASGRP3 RNASE4 PTTG1 SMIM3 PKM SNRPD1 SSBP1 LYPD1 FAM111B MSH5 SVIP ILF2 MOV10L1 PTN STAC RRP9 ITGA6 MCM8 KIF15 SRSF9 PSME3IP1 RGMB FMN1 SERPINE1 PPP2R3B HARS1 ECT2 C20orf96 MYBL1 CKAP2L TF FRAS1 FDX1 DEPDC1B STAR SLC44A5 TRIM34 DIAPH3 OMD CC2D2A METTL1 SUN2 CLN5 KIFC1 TFB1M RSPO3 CHTF18 DHRS2 ADCY5 MAP1LC3C MTERF4 MTMR11 POLA1 PSMC3IP PLD5 PDGFD ARL6IP1 SGO1 EME1 IFNA1 DRAM2 IRAK3 EEF1A1 THNSL2 CKLF PHF13 DPP9 H2AX CENPS-CORT CSPG4 AKAP6 ADHFE1 SORCS3 PAX8 IL1RN DTX3L RAB8A ITGB1BP1 VASH2 MEI1 TDRD3 ANXA3 LRIG3 NBR1 AIM2 LSM4 MSTN ZNF350 NUF2 XPNPEP2 TOR1AIP1 ANO3 CDC6 FLNA OTOGL NPHP3 PCDHA2 VEPH1 PEX5L DOCK3 DYRK3 PPARGC1A HES2 PCNA ACSBG1 TSHZ2 TOMM5 KIAA1549L FXR2 PCDH18 NCAM1 RNASEL PRDX1 PNO1 ZNF726 PEA15 INO80C FOXO1 IL17RD CTBS EVA1A NHP2 GOT1 REPS2 CPE SNRPG SLC6A17 IRF2 KLF11 NT5DC2 CMTM7 ARHGAP11B TCP11L2 PCDHA6 TMEM132B TRABD2B MBTPS1 DNAJC9 CXCL2 MTRF1L SNED1 ZNF367 ABTB3 FSD2 LDB1 SNRPE MAMLD1 GTSE1 GPI DUT CENPF MICALL1 LDB2 TAGLN TRMU HNRNPA2B1 FHOD1 NEK9 ZNF66 CNN1 SMOC1 NPTX1 RMI2 MLKL PTX3 RABIF EIF3B PHF19 HIF3A ANKMY2 UCK2 CDH18 RBP5 NPEPPS DHX40 SEPHS1 IGIP ATP9A NET1 CENPO IRAK1 PLEKHO1 PTGFR RFX8 RACGAP1 CARD6 WDR1 TRANK1 ZNF608 RTKN2 LRRFIP1 KIF11 AQP7 SLC22A25 INHBE CHRAC1 PRPH2 NCAPH SH3KBP1 NYNRIN GATAD2A ESR1 P4HA2 LMNB2 CCPG1 AVEN PARD3B SAP30 TSPAN12 DTL ACOT9 MTSS1 CAMK4 PSORS1C1 ATIC CCDC152 TYMS COL21A1 PXK POLR1C NDUFAF2 RAMP3 IL21R TBCE ARL6IP5 CCDC85C TOP2A TEX30 TOX2 MYC CXCL6 BCL6 WDR77 LTB4R MLX ARPC5 AP1S3 CRMP1 TBC1D16 METTL22 INTS3 VARS1 DNAJC18 PNPO EBF1 CIDEA ACAT2 NFIL3 SNCB KAZN MRPL47 NRG1 NEK2 SLC51B LYN TRHDE TPM1 NPIPA1 RFC4 HRH1 GGT5 STYK1 APELA PEAR1 HACD4 LIMD1 PSORS1C2 MYOC ZNF75D ATAD2 KCND2 KNSTRN HEATR3 PA2G4 MCC CDCA2 DIAPH1 SIPA1L3 KHDRBS3 SNRPC MICB MRPS16 CNTN1 RSRC1 PNP NUTF2 TXNL4A SMARCA4 ESCO2 ELOVL3 RFX5 NUP62 PIK3C3 TMEM201 FAM174B PODN APOC1 CPXM2 DLGAP5 SENP3 GTF2F2 HAUS8 CIT SLC25A33 E2F2 CCNG2 KIF18B ERCC6L MYO15B FABP5 NOG AMY2B CHAC1 PCDHA3 CDC25C FASTKD4 CCNE1 STRA6 PAWR BTG1 CXCL3 HBP1 HTATIP2 CACNA1G BTN3A1 KCNMB1 LEPROT PDCL3 GLIPR1L2 SMS CALCRL BUB1 KLHL36 KIF18A COL10A1 TRAIP RTEL1 CENPN SLC44A1 PSMD7 APEX2 RFLNB OSBPL7 CDC20 KLC3 PCDHB14 NOP10 BORA ADCY6 TLCD2 IGFBP7 CDKN2B IL18R1 ITGAE TRIM36 PDLIM3 ADH1A COPRS SNRPA1 ZNF528 PSMA7 BCS1L RNF103 NOD1 MIS18A VMA12 CKAP2 MED12L LRRC8A RAD54L ERCC1 EXOC4 AHCY PTPN22 FOS DYNC2I2 RIOX1 AGMAT SKA2 GRB2 ZNF546 ABHD12B TXNDC5 ITGB8 PKN3 FOXRED1 AVIL TMEM178A SYT14 TNFAIP6 SLC6A9 RGL4 COTL1 SLC29A1 HAUS1 BRCA2 NEFH PSMG1 EML1 KIF20A CPA4 ANKRD9 GINS1 PCNX2 EVC FAM177B CAPN12 ADA2 FSTL1 RPL22L1 PCMT1 LRTM3 TSPAN6 ARF6 NICN1 MCM6 COA4 CCT3 STX1A C4orf36 VPS29 CCNA2 ASF1B NPC1L1 USP13 COL6A6 CCDC40 LAMB3 FZD8 CD163L1 VRK1 TRPC1 TRIM4 CFLAR GINS2 LSM5 KLF9 ORC1 CC2D1B PAK6 MCTS1 PCDHA11 PDK4 FGF13 MYPN GALNT12 HELLS ELFN2 EIF4EBP2 HMGCS1 ZNF843 ATP6V1G2 SOCS2 DESI1 COL17A1 ILKAP ABCA3 AMPH IGFN1 TLR4 TRIP13 ATP6V1C2 PSMA5 IMP4 NOTCH3 PGAM1 EBPL SEC14L4 MND1 MET SMN2 ERCC2 USP30 ADTRP EGR2 COL6A3 CSE1L HSD17B11 MTHFD1 CEP295NL NRGN MRPL18 NOSTRIN PSMC4 KCNG1 IL1R2 EYA2 IGSF9B MARCHF8 ADGRL2 SCARA5 HOXA13 DNAJC6 KIFAP3 EIF2S2 AJAP1 CTPS1 HAUS7 PXN TMEM177 FAP TMEM158 LIAS FNDC8 PITPNC1 LIG1 G0S2 PLA2R1 GPAT3 CIAPIN1 ATXN1 NAP1L4 ZNF862 SYAP1 DNAH1 JAM2 RPP40 KIAA0040 FHL1 IL13RA1 DNAAF9 BLM STK36 ARC NDP CCNG1 SNRPB NR1H3 GPR3 EMILIN2 CFL1 CDK2 CD302 FAM131B OPCML CCDC15 TUBB2B CLSTN3 OLFM2 IL11 CEP126 ZNF404 XRCC2 MSMO1 KCND1 DSP PALMD CMC2 EFL1 TRIM22 RAD51 HYLS1 SAMD9L GTF2H2 MCM3 AGBL2 CDH20 ABL2 ACVR2A SLC8A1 KRT19 PDCD5 UFD1 SAAL1 HUS1 CDC45 PAPPA EHD4 TROAP MPV17L2 KIF20B FTSJ1 UNC13B BRCA1 STAT2 APOBEC3B DENND1A RRP8 EXT1 PVR GALNT15 N4BP3 LAMP2 HDAC9 PRR5L GLT8D2 TMEM171 GAS2L3 MXI1 SAT1 PLCB3 ECSCR ANO4 SLC25A13 CAMTA1 STX11 FGF7 HMGA1 E2F1 ENOSF1 ICAM1 BUB1B DHFR2 ESPL1 CENPE SLC27A4 INCA1 SERF1A PSMA2 CCZ1B ARPIN-AP3S2 H2AZ2 ELF1 DPY30 CSRP1 GSTO2 ASIC4 DNAH11 PTGIS ABCC9 DDX60 DSEL NUP93 TPGS2 SOCS3 SEC61G FBXO43 MTREX PCSK7 FJX1 GTPBP1 PPA2 NRXN2 NCS1 C1orf87 SAPCD2 ETV4 GRWD1 TEAD3 CCDC34 LPAR1 IRF6 SPC24 FOXG1 DDN GLTP PLAC1 CCIN TEDC1 HSD17B2 PJVK DACT1 OR1J4 ARID5B CCDC180 CLK1 ENC1 CPSF4 TUBG1 GSR CHRNA9 ULBP2 TARS3 PUDP ZFAND5 TLDC2 CDC25A CCL2 LTO1 SH3BP1 EIF4A1 CALM1 IGF1R POLE TAP2 PTPRF NEURL1B SCAMP5 ZCCHC14 NPLOC4 ZNF785 HOMER2 COA1 ATOSA EFR3B STMN1 ABCA10 PLSCR1 EDIL3 JPT1 COL14A1 RNF146 PPP4R4 DNAH5 NOP2 PDAP1 MRPS28 MNAT1 PKP1 PGP THBD MYH9 SRM ELAPOR2 FADD SH3PXD2A WTAP DOLPP1 TENT5C OR1Q1 TMX2 MAPT MED27 TTI2 IL1R1 SLC4A8 ACKR4 LBH REP15 RHEB SERPINB2 GRIN2D TCF7L2 KCNC4 ACTR1A NDC1 ACTA2 ADGRL4 HOXD1 GTF3C6 BCL7B ATP5PB SLC38A5 CCDC86 MX1 TNFRSF10A POU2F2 PRDM6 PPP1R13L CENPM KCNQ5 DAZAP1 AURKB ACACB SH3BGRL HOXA10 EZH2 APBB1IP WARS1 CHRNA5 BYSL FANCI MYEF2 MSANTD3 ATAD3B SNX25 PRC1 ABCA8 SDF2L1 CFI PPP2R2D POC1A C17orf107 ITIH4 USB1 KIAA1549 LY6K DOT1L GRK6 PDGFRA SPC25 TMEM233 PSMD14 RNF26 EIF2B3 DIO2 PPIH C3orf70 PDLIM7 QPCT YKT6 NAALADL2 FST DRC3 RUBCNL CHI3L2 HPX XTBD1 TRIM55 DEPDC1 PTBP1 C4A RECQL4 EPHB2 RRP36 NSDHL ST8SIA2 GPR39 ARRDC3 CCND3 PCDHAC2 NLGN1 PCDHGA11 SLC44A3 RFTN2 CAP1 ARPC5L MELK PXYLP1 FSTL5 PDXP NSD2 ARFGAP3 OIP5 SHCBP1 WNT2 TDP1 TIMP2 IGFBP5 KIF14 PREX2 MCM7 SPEF2 BEND6 PLEKHG1 GPRC5A MRPL15 STAT3 IRF2BPL ZC3H12B PDIA4 XAF1 PITHD1 PSMA3 DPYSL2 DPF3 FNBP1 BBOF1 RASD2 RUNX3 CDCP1 KIF23 NRCAM ALPK1 TIMM44 MUC20 EIF4B LRP11 ALYREF DGKZ CDK1 RECK NUDT5 RAB3IP SLC2A10 RHNO1 ARHGDIB PBLD LVRN RPF1 TGIF2-RAB5IF RAB30 CSAD ME1 POPDC3 PSMD13 SLAMF8 AQP1 WDR62 THOP1 EWSR1 SLAMF9 TAGLN3 SRSF3 LZTS1 CH25H CDCA8 HAPLN1 RBM14 CYP3A5 SGCA SLC25A4 HMGXB3 CACNA1A CISH ITGA3 PNMA1 NXN NPC1 OMA1 APOE MITF TICRR MECOM ARPC2 SLC40A1 TFPI2 LAMC3 TUBA1C CAND2 PKIB GALC CCR7 MRPS23 MEMO1 ATP6AP2 HTR1B ZNF521 PLGLB1 SP6 C1orf226 TCF19 C8orf34 DVL3 DAW1 TLR2 SERINC3 PSMD1 RGL1 NFKB1 PTMA MCAM TRO TMPO ZFP14 CCDC136 PTS TUBB4B MYO3B IDO1 FADS1 TRIM38 SLC7A11 SPIDR TACC3 RRP1 SDK1 RASA3 TBX5 RSAD2 DDX39A ENPP2 MME SKA1 TK1 POU2F3 FARSB CADM1 TSHZ1 CDKN2D MAP1LC3B2 VCP STON1 UBE2T OCIAD2 EIF4EBP1 KCNAB3 PASK CHURC1 NLRC5 KLHL25 EMG1 HSP90B1 DUSP3 SLIRP NME1 SPA17 PIM1 SIRPA SLC25A10 AGO2 RBP1 RRP7A ELOVL6 SMAGP LSP1 GTF3A NMRK1 VAT1L

Column: 41467_2018_6713_MOESM10_ESM.xlsx-Supplementary_Data_7-Unnamed_2
Caption: A subset of 213 genes encoding for actin isoforms (6 genes) and known ABPs (20**7**)  Supplementary Data 7
Genes (213): WAS VIL1 TMSB4Y HIP1R CTNNA1 CALM2 TMOD1 ARPC1B TNS2 ACTR6 FMN2 CNN2 ACTL8 TMOD2 MYO3A ACTR3C CAPZB WASL MYO10 MYO16 MYO15A MYH13 FMN1 MYL3 ACTRT2 MYH14 ACTR1A MYH6 CAPZA1 WASF3 MYO9B TMSB15A ACTG1 MYH11 MYO1E MYO1D CORO6 SPTA1 ACTRT3 CFL2 CAP2 WIPF2 MYO1G TNS3 FHOD1 DMD ARPC2 SPTBN1 MAPT MYO1F TPM3 MYL10 TPM2 FLNC CALM3 CALML3 ESPNL CORO1A TMSB15B TLN1 ACTR3B PLEC TMOD3 MYO5A PFN2 FHOD3 ACTR3 ACTR2 EVL MYO7A GSN PFN1 FSCN2 HIP1 PFN3 CTTN CORO7 ARPC3 TAGLN2 MYH10 ARPC5 TWF2 DIAPH1 FSCN1 TAGLN3 PLS3 MYO1B MYO18A ACTR1B ADD2 CAP1 MYH4 CAPZA2 MYO1H ADD3 IQGAP1 ACTL7A SPTAN1 MYL2 ACTL9 ACTG2 MYH7 CFL1 TLN2 TPM1 EZR MYO1C CORO2A ACTL6A MACF1 MYH3 ENAH UTRN TWF1 ACTN2 ACTA2 ACTR5 MYL6 TNS1 CNN3 MYL12B MAP2 CALML4 TPM4 MYH1 FMNL3 TMSB4X ACTC1 MYH7B FMNL1 PLS1 MYL12A ACTN4 WIPF3 MYO5C ACTRT1 SPTB TMSB10 ACTR8 DSTN CALM1 MYO6 PFN4 CNN1 CORO2B TAGLN INF2 MYO1A IQGAP2 SPTBN5 ACTB ACTL6B WIPF1 ESPN CAPG ARPC4 ACTL7B MYO18B MYH9 MYL4 MYL1 CORO1C MYH15 RDX NEB ANXA2 ACTN1 TMOD4 SPTBN4 FLNA WASF2 WASHC1 DIAPH2 WASF1 DIAPH3 IQGAP3 SPTBN2 CALML5 CTNNA3 ADD1 CALD1 FLNB TNS4 MYO15B MYH2 CORO1B CAPZA3 ACTN3 ACTBL2 FMNL2 VILL MYH8 ACTA1 MYL7 CTNNAL1 MYO5B CALML6 FSCN3 MSN MYL9 VCL CTNNA2 ARPC1A VASP DBN1 ACTR10 MYL5 ACTL10 MYO7B MYO3B MYO9A MYL6B ARPC5L

Column: 41467_2018_6713_MOESM5_ESM.xlsx-Supplementary_Data_2-Unnamed_2
Caption: without spontaneous bleeding. Thrombocyte anisotropy with enlarged, immature platelets was reported. His father, patient **2**  Supplementary Data 2
Genes (27): ACTB ADGRL4 IL16 CYP3A7 CLIP1 CCDC183 EVPL TMEM247 DYNC2H1 NSMAF POM121 SET YES1 PRKCB GPAT4 ADAMTSL2 HELB INTS1 TMEM235 APLF MARF1 TMEM221 PCM1 ZNF467 SLC5A11 IFNAR1 DMXL2
